Paper: PMC6599037
Source: Rummagene, which extracts columns of genes from supplementary tables. Genes are given as human symbols even where the study used another organism, and not in the table's order.

Column: 41467_2019_10786_MOESM6_ESM.xlsx-Supplementary_Fig_3_SETD1A_re-Unnamed_2
Caption: data has been deposited in the NCBI Gene Expression Omnibus database under accession code GSE7**1**  Source Data
Genes (52): ALG6, ARHGAP11A, ATAD2, ATP6V0A2, BIRC5, BLM, BRCA2, CASP8AP2, CENPE, CEP15, CEP152, CEP78, CHCHD4, COPS9, CPAP, DBT, DCLRE1C, ELP4, FBXO43, FBXO5, GEMIN6, GPAM, GSTCD, HELLS, HMMR, IFT54, INTS2, KNTC1, LEPR, LSM5, MRPS31, NEDD1, NOL8, NUP37, NUP54, PTAR1, PUS7L, RAD18, RAD50, RPL22L1, RTN4IP1, SAP30, SASS6, SETD1A, SGO1, SKP2, SLC30A6, SLC4A7, SNAP29, TATDN1, TSEN2, XRCC2
